Gene lists read by software from the paper's tables and supplementary files (Rummagene). Names were converted to human gene symbols, whatever the organism studied; row order is not kept.

Genes (7): RPS15 RPS18 RPS21 RPS13 RPS19 RPS17 RPS20
Column: ct6c01384_si_001.pdf-0-S4

Paper: PMC13757757
